Paper: PMC4986205
Gene lists read by software from the paper's tables and supplementary files (Rummagene). Names were converted to human gene symbols, whatever the organism studied; row order is not kept.

Column: 40425_2016_154_MOESM3_ESM.docx-0-Unnamed_0
Genes (39): KLRD1 HSP90AA1 CD8A HLA-DOB TNF HLA-DQB1 HSPA6 TAP1 CD74 TAPBP FNDC3A HLA-E HLA-DRA CD8B CTSB HLA-DRB1 HLA-DPB1 HLA-DMB HLA-F HLA-DPA1 HLA-A KLRC3 HLA-DOA CIITA HLA-C LGMN KLRC4 B2M TAP2 CD4 HSP90AB1 HLA-G HLA-B PSME1 IFNG CTSS HLA-DQA1 HLA-DRB4 HLA-DMA

Column: 40425_2016_154_MOESM4_ESM.docx-0-Unnamed_0
Genes (24): CSF2RB LY75 MS4A7 CCR2 CD14 AIF1 CD68 IL4R CSF2RA ITGAX MNDA PTPRC CD163 TEK CD80 CD38 ITGAM KDR CD34 CXCR2 LY96 CD33 FNDC3A ANPEP
